Paper: PMC6637464
Gene lists read by software from the paper's tables and supplementary files (Rummagene). Names were converted to human gene symbols, whatever the organism studied; row order is not kept.

Column: 13048_2019_Article_535.nxml--Hub_genes
Caption: results showed that spots had a statistically significant variation with relative abundance (p < 0.0**5**)  Hub-bottlenecks proteins with significant centrality values, based on degree and betweenessTAGLNKRT14ACTBAPOA1PRDX2HP
Genes (58): ACTG1, PRDX2, CAP2, APOB, SS18, GRB2, APOC1, POT1, CDC37, FBLN1, YWHAZ, ACTB, KRT16, ACD, POLR2A, MIS12, RAD52, PPARG, SMARCA4, NSMAF, KRT1, HNRNPU, PFN1, CFL1, ESR1, VCAM1, APP, DSTN, TINF2, KRT9, HSPA8, FN1, TTR, IQGAP1, FGA, OTUB1, APOA1, LCAT, CMTM5, SMAD3, UTY, CFL2, ABCA1, TAGLN, SCARB1, APOE, HP, EMD, JUN, IFT54, TXN, MYH9, NFKB1, NOS3, NCF1, ERBB2, NAXE, FBXO25

Column: 13048_2019_Article_535.nxml--Bottleneck_genes
Genes (56): CDC37, ISG15, ACD, KRT1, BCAR1, CUL1, GABARAP, GPX4, MAP1LC3A, NFKB1, CUL2, TAGLN, APP, LMOD1, ITGA4, ENO1, JUN, POT1, TPM2, NCF1, RAD52, TINF2, TTR, BAZ1B, PPARG, PRKCD, UCHL5, COPS5, CDK2, HINT1, GABARAPL2, HP, APOA1, FBLN1, HSPA5, APOE, GABARAPL1, MAP1LC3B, CAND1, PCMT1, GRB2, KRT9, ESR1, VCP, SMAD3, ITGAM, UTY, ANXA2, ITGB2, PRDX2, OTUB1, FN1, CFL1, VCAM1, YWHAZ, ACTB

Column: 13048_2019_Article_535.nxml--Hub_and_bottleneck
Genes (29): GRB2, OTUB1, ACD, UTY, CFL1, ESR1, KRT1, TINF2, ACTB, TAGLN, SMAD3, RAD52, KRT9, CDC37, JUN, TTR, HP, APP, APOA1, APOE, YWHAZ, PRDX2, VCAM1, POT1, FBLN1, NCF1, PPARG, FN1, NFKB1

Column: 13048_2019_Article_535.nxml--Protein_name
Genes (6): APOA1, KRT14, PRDX2, HP, TAGLN, ACTB
